Paper: PMC4657062
Source: Rummagene, which extracts columns of genes from supplementary tables. Genes are given as human symbols even where the study used another organism, and not in the table's order.

Column: BMRI2015-382652.nxml--Gene_name
Caption: as references to experimentally validated O-GlcNAc modification sites of these proteins are listed in **Table 1**  Identified proteins showing significant differential abundance between young and senescent HPMC cells (p < 0.05) with references of their predicted or reported O-GlcNAcylated sitesACTG1ACTBKRT7CFL2TAGLN2HSPD1HSPA8PSMB2PSMB3NME1NT5C
Genes (11): PSMB2, PSMB3, HSPD1, CFL2, TAGLN2, NT5C, ACTB, NME1, HSPA8, ACTG1, KRT7
